Paper: PMC11330933
Source: Rummagene, which extracts columns of genes from supplementary tables. Genes are given as human symbols even where the study used another organism, and not in the table's order.

Column: mmc4.xlsx-cytokines_in_allCEG_and_DE_CD_I-Unnamed_0
Genes (116): ACKR3, AIMP1, AREG, BMP1, BMP2, CCR10, CCR2, CCR5, CCR9, CD27, CD4, CD70, CKLF, CLCF1, CMTM1, CMTM2, CMTM3, CMTM6, CMTM7, CSF1R, CSF2RA, CSF2RB, CSF3R, CX3CR1, CXCL1, CXCL10, CXCL11, CXCL16, CXCL3, CXCL8, CXCL9, CXCR1, CXCR2, CXCR3, CXCR4, CXCR5, CXCR6, EGF, FAS, FGF2, FLT3, GDF11, GDF15, GPI, GRN, HGF, IFNAR1, IFNAR2, IFNGR1, IFNGR2, IFNL1, IL10, IL10RB, IL11RA, IL12RB2, IL13RA1, IL15, IL17RA, IL18, IL18R1, IL18RAP, IL1A, IL1B, IL1R1, IL1R2, IL1RN, IL23A, IL23R, IL27, IL2RA, IL2RB, IL2RG, IL34, IL3RA, IL4R, IL5RA, IL6R, IL6ST, IL7, IL9R, KIT, KITLG, LEFTY2, LIFR, LTBR, MET, MIF, MPL, MST1, NAMPT, OSM, PDGFA, PDGFRA, PDGFRB, PF4, RETN, TGFA, TGFB1, TGFBR1, TGFBR2, TNFRSF10B, TNFRSF10D, TNFRSF17, TNFRSF18, TNFRSF1A, TNFRSF1B, TNFRSF25, TNFRSF4, TNFSF10, TNFSF13, TNFSF13B, TNFSF15, TSLP, VSTM1, XCL2, XCR1

Column: mmc4.xlsx-Blad1-39_cytokiner_från_Signaling_by_Interleukins
Genes (39): CCR2, CD4, CSF1R, CSF2RA, CSF2RB, CSF3R, CXCL1, CXCL10, HGF, IFNL1, IL10, IL10RB, IL11RA, IL13RA1, IL15, IL17RA, IL18, IL18R1, IL1A, IL1B, IL1R1, IL1R2, IL1RN, IL27, IL2RA, IL2RB, IL2RG, IL34, IL3RA, IL4R, IL5RA, IL6R, IL6ST, LIFR, OSM, TGFB1, TNFRSF1A, TNFRSF1B, TSLP

Column: mmc4.xlsx-Blad1-21_cytokiner_från_Signaling_by_Interleukins_för_CD_I_UC_I
Genes (21): CCR2, CSF2RA, CSF2RB, CSF3R, CXCL10, HGF, IL10, IL13RA1, IL15, IL17RA, IL18, IL18R1, IL1B, IL1R1, IL1R2, IL1RN, IL27, IL4R, IL6R, OSM, TNFRSF1A

Column: mmc4.xlsx-Blad1-6_cytokiner_från_Signaling_by_Interleukins_för_alla_4_gruppjämförelser
Genes (6): CXCL10, IL18, IL1B, IL1RN, IL4R, IL6R

Column: mmc5.xlsx-SES-CD-geneSymbol; mmc5.xlsx-SES-CD-Ensembl_ID
Genes (71): ADAM15, ANXA4, ARHGAP29, ATG16L1, BANK1, CCDC59, CEACAM1, CEP76, CHL1, COL19A1, CPEB3, CPNE8, DDHD2, DNASE1L3, ESM1, ETAA1, FAM110B, GLMP, HRK, IFT57, IL15, ILK, IQCB1, IRF5, ISCA1, KDM1B, LMO2, LRRC39, MAD2L1BP, MARCO, MIS12, NAB2, NRCAM, NRG1, P2RX7, PDCD4, PER1, PFN1, PGBD4, PRR13, PSAP, PSMB2, RAB9B, RALGPS2, RNASE2, RPGRIP1L, RRAS, RUSC2, SIGLEC14, SIGLEC5, SLC27A3, SLC33A1, SLFN11, SNX33, SPAG16, SPIB, STAC3, STRBP, STYXL1, TAS2R20, TBCEL, TMEM219, TOR1A, TPP1, TSHZ3, WDR19, ZFP37, ZNF10, ZNF582, ZNF606, ZNF649

Column: mmc5.xlsx-SAES-geneSymbol
Genes (1369): AARS2, ABCC2, ABCC5, ABHD13, ABHD14A, ABHD14B, ABI1, ABT1, ACAA1, ACAP3, ACER3, ACIN1, ACOX1, ACSL1, ACSL3, ACSL4, ACSS2, ACSS3, ACTB, ACTN1, ACTR3, ADAM10, ADAM17, ADAM19, ADAR, ADCK2, ADD3, ADGRG3, AFTPH, AGAP3, AGFG1, AGFG2, AGO4, AGTPBP1, AIG1, AIM2, AIRIM, AKAP10, AKAP13, AKIRIN2, ALAS1, ALDH1A2, ALKBH2, ALOX5, ALPK1, ALPL, AMN1, ANAPC15, ANKRD22, ANKRD33B, ANKRD44, ANKRD55, ANO10, ANO9, ANOS1, ANPEP, ANXA3, AOAH, AP1G1, AP3B1, AP3B2, AP5B1, APAF1, APBA3, APBB1, APBB1IP, APC, APH1B, APMAP, APRT, AQP3, ARB2A, ARCN1, ARFGAP3, ARFGEF1, ARHGAP15, ARHGAP18, ARHGAP19, ARHGAP26, ARHGEF11, ARID4B, ARL11, ARL6IP6, ARL8A, ARMC6, ARMCX3, ARMH2, ARNT, ARPC1B, ARRDC2, ASAH2, ASB7, ASB8, ASPH, ASTE1, ASXL2, ATAD3C, ATG7, ATG9A, ATP11A, ATP11B, ATP2B4, ATP6V1C1, ATP8B4, ATP9A, ATXN1, ATXN7, AVL9, AZI2, B3GALNT1, B3GNT2, B3GNT5, B4GALT7, B4GAT1, BABAM2, BASP1, BAZ1A, BAZ2B, BCL10, BCL2A1, BCL6, BCL7C, BCL9L, BCLAF3, BEND7, BICD2, BIN1, BIN2, BLTP3B, BMAL1, BMX, BNIP2, BOP1, BRAF, BRF1, BRWD3, BST1, BTK, C12orf57, C1R, C1RL, C2orf69, C8orf88, CA4, CAB39, CACNA1D, CACNA1E, CALD1, CAMKK2, CAP1, CAPN13, CAPNS2, CAPS, CAPS2, CAPZA2, CAPZB, CARD6, CARD8, CARMIL2, CASP4, CBL, CBR3, CC2D2B, CCDC107, CCDC127, CCDC25, CCDC28B, CCDC69, CCDC71L, CCDC85C, CCDC93, CCNJL, CCP110, CCPG1, CD27, CD28, CD320, CD3D, CD55, CD58, CD59, CD79B, CD81, CDA, CDAN1, CDC42EP3, CDC42SE1, CDC73, CDH26, CDHR1, CDIN1, CDK14, CDK19, CDK5RAP2, CDKL5, CDPF1, CEACAM1, CEBPD, CELF1, CELF2, CEMIP2, CEP170, CEP350, CEP97, CERT1, CFAP20, CFAP36, CFAP97, CFLAR, CFP, CGAS, CHCHD6, CHD7, CHD8, CHIC1, CHIC2, CHP1, CHST15, CHSY1, CKAP4, CKLF, CLASP1, CLEC4D, CLEC4E, CLEC5A, CLIP1, CLK4, CLNS1A, CLTC, CLYBL, CMTM1, CMTM4, CNEP1R1, CNIH4, CNOT1, CNOT6, CNOT8, CNPY4, COP1, COPA, CPD, CPEB3, CPEB4, CPM, CPNE1, CR1, CREB5, CRISPLD2, CROT, CRY2, CRYBG1, CSGALNACT2, CSNK1A1, CST7, CTAGE8, CTBP2, CTBS, CTNNB1, CTNNBIP1, CTSA, CTSK, CTSW, CUL3, CUL4B, CUTA, CUTC, CUX1, CXCL8, CYB561, CYB5R1, CYB5R4, CYBC1, CYP4F12, CYP4F3, CYSTM1, D2HGDH, DACH1, DAPK2, DAZAP1, DCAF15, DCAF17, DCAF4L1, DCP2, DCTD, DCTN2, DCUN1D3, DDHD2, DDIAS, DDX17, DDX28, DDX50, DDX51, DDX59, DDX60L, DEDD, DEGS1, DENND5A, DGCR6, DGCR6L, DHRS12, DHRS13, DHRS3, DHRS7B, DIP2B, DLD, DLG5, DMAC1, DNAAF11, DNAJA3, DNAJC13, DNMT1, DOCK11, DOCK2, DOCK4, DOCK8, DPH2, DPP7, DPP8, DPY19L3, DPYD, DR1, DRC8, DSC3, DSE, DUS1L, DUS3L, DUX4, DYNC1LI2, DYNLT1, DYRK1A, DYSF, E2F3, E4F1, EARS2, EBLN2, EBPL, EDEM1, EDEM3, EEF1D, EEF2, EFCAB12, EFR3A, EID2B, EIF3G, EIF4E3, EIF4G2, EIF4G3, ELP3, EMB, EMG1, ENHO, ENOPH1, ENTPD1, ENTPD4, ENTR1, EPAS1, EPG5, ERGIC2, ERI1, ERMARD, ERP44, ESYT2, ETFB, ETV6, EXD3, EXOC6, EXOSC10, EXOSC5, F5, F8, F8A1, F8A2, F8A3, FAF1, FAM151B, FAM162A, FAM168A, FAM209B, FAM217B, FAM53C, FAR1, FASTKD5, FAU, FBL, FBXL13, FBXL20, FBXL5, FBXO11, FBXO21, FBXO38, FBXW2, FBXW4, FCAR, FCGR2A, FEM1C, FEZ2, FGD4, FGF13, FHIP1B, FHIP2A, FKBP1A, FKBP5, FLI1, FLOT1, FLOT2, FLYWCH1, FNDC3A, FNDC3B, FOSL2, FOXC1, FOXN2, FPGS, FRMD4B, FTH1, FTSJ1, FYB1, G0S2, GAB2, GABRR2, GADD45A, GADD45GIP1, GALNT11, GALNT14, GALNT3, GALNT7, GAMT, GAPT, GATM, GBA1, GCA, GCLM, GCNA, GCSAM, GDPD3, GEMIN2, GGNBP2, GIPC1, GIT2, GJB6, GK, GK3, GLCCI1, GLDC, GLT1D1, GMFB, GNA13, GNAQ, GNG2, GNG5, GNL1, GPAM, GPAT3, GPAT4, GPATCH11, GPR107, GPR141, GPR160, GPR162, GPR18, GPSM3, GRAP, GRB10, GRWD1, GSK3B, GSPT2, GSTM3, GTF2I, GYG1, GZMM, H1-2, H1-3, H1-4, H4C5, H4C6, HACL1, HACL2, HAPSTR1, HARS2, HAUS1, HAUS5, HAUS6, HDAC2, HDAC4, HEBP2, HERC4, HIF1A, HIF1AN, HINT1, HIPK2, HIPK3, HK2, HMGB2, HNRNPA2B1, HNRNPU, HORMAD1, HP, HPGD, HPR, HPSE, HRH2, HSD17B13, HSD17B4, HSPA9, HYCC2, ICAM2, ICOS, IDI1, IFI16, IFT20, IGF1R, IGSF8, IL17RA, IL18R1, IL18RAP, IL1R1, IL23A, IL27RA, IL33R, ILF3, ILK, IMP3, ING5, INO80D, INPP1, INPP5A, INSC, INSIG2, INTS6, INTS8, IRAK3, IRAK4, IRF2, IRF3, ITFG1, ITGA1, ITGAM, ITGAX, ITGB7, ITPR2, ITSN2, IVNS1ABP, JAG1, JAK2, JAK3, JAML, JCHAIN, JMJD6, JMJD8, KAT6A, KAZN, KBTBD2, KCNE1, KCNJ15, KCNMB3, KCTD21, KDM1A, KDM1B, KDM2A, KDM2B, KDM3B, KDM5A, KDM5B, KDM6A, KDM8, KIAA0040, KIAA0232, KIAA0825, KIDINS220, KIF13A, KIF1B, KIF3A, KIF3C, KLF5, KLF7, KLHL17, KLHL2, KLHL25, KLHL6, KLRB1, KMT2C, KMT5B, KPNA1, KPNA2, KPNB1, KRCC1, KREMEN1, KRI1, LAS1L, LASP1, LATS2, LCK, LDLR, LENG1, LGALS8, LIMK2, LIN52, LIN7A, LLGL2, LMBR1, LMF2, LMNB1, LMNB2, LMO4, LMTK2, LOC102723475, LOC102724594, LOC107983987, LONP1, LONRF3, LOXHD1, LPCAT2, LPCAT3, LPGAT1, LRIG1, LRP10, LRP5, LRRFIP2, LRRK2, LRRN1, LSMEM1, LTB4R, LYPLA1, LYST, MAB21L3, MACF1, MAFG, MAGEH1, MALT1, MAN1B1, MAN2C1, MANBA, MANEAL, MANSC1, MAOB, MAP2K6, MAP3K2, MAP3K20, MAP3K5, MAP4K4, MAPK13, MAPK14, MARCHF5, MARCHF7, MARCKS, MARK2, MARS1, MAST4, MATK, MBOAT1, MCEMP1, MCMBP, MCRIP2, MCTP1, MCTP2, MCU, MCUB, MED13L, MED23, MEF2A, MEGF8, MEGF9, METTL15, METTL26, METTL2A, METTL5, METTL9, MFAP3, MFF, MFSD1, MGAM, MGAM2, MIA2, MICALL1, MICU1, MILR1, MINDY2, MKNK1, MLKL, MMP9, MOB1A, MOB3C, MORF4L1, MOSPD2, MRPL2, MRPL39, MRPL42, MRPL43, MRPL55, MRPL57, MRPL9, MRPS26, MS4A6A, MS4A6E, MSL1, MSL2, MSL3, MSN, MSRA, MSRB3, MTF1, MTM1, MTMR10, MTMR3, MTMR4, MTRES1, MTRF1L, MTRFR, MXD1, MXD3, MYBBP1A, MYD88, MYL12A, MYO10, MYO5A, MZT2A, NAB2, NABP1, NAE1, NAIP, NAMPT, NBPF9, NCAPH2, NCKAP1L, NCOA2, NCOA3, NCOA6, NCOR1, NCSTN, NDRG2, NDUFAF7, NDUFB7, NDUFV1, NECAB1, NECTIN3, NEDD4, NEURL4, NF1, NFE2L2, NFIL3, NFKB1, NFKBIZ, NFYA, NGLY1, NIBAN1, NIN, NIPBL, NIT1, NLRC3, NLRC4, NME3, NME8, NOS3, NOTCH2, NOXA1, NPEPPS, NPL, NQO2, NR2C2, NR2E1, NR3C1, NR6A1, NRBF2, NRDC, NSD1, NSFL1C, NSUN7, NT5C2, NTNG2, NUBP2, NUDCD3, NUFIP2, NUMB, NUP54, NUP58, NUP88, NXF1, NXPE3, OMG, ORAI1, ORC5, OS9, OSBPL1A, OSBPL8, OSBPL9, OSTF1, OTUD1, OTUD7B, OXLD1, P2RY10, P2RY13, P3H4, PADI2, PADI4, PAFAH1B3, PAG1, PAK1, PAPOLA, PAPSS1, PAQR5, PARD6A, PARP4, PASK, PBX4, PBXIP1, PCMT1, PCNX1, PDCD11, PDCD6IP, PDE1B, PDK1, PDK3, PDZD4, PECR, PEX10, PEX2, PFKFB2, PFKFB3, PFKL, PGAP3, PGD, PGM1, PGM2, PGS1, PHAF1, PHF12, PHF20L1, PHF21A, PHIP, PHKA2, PHKB, PHLDB3, PHRF1, PHTF1, PIAS1, PIGU, PIK3CA, PIK3CB, PIK3CG, PIKFYVE, PIP4P2, PIP5K1A, PITPNM1, PJA2, PKIB, PKM, PKP2, PLAU, PLB1, PLCD1, PLCG2, PLCH2, PLEK, PLEKHA5, PLEKHM3, PLP2, PLSCR1, PLXNC1, PMPCA, PNKD, PNPLA1, POLH, POLR3E, POMGNT1, POMT1, POU5F2, PPFIA1, PPID, PPM1B, PPM1D, PPM1M, PPP1R10, PPP1R12A, PPP1R21, PPP1R3B, PPP1R3D, PPP3CA, PPP4R1, PPP4R2, PPP5C, PPP6C, PRCP, PRDM10, PRDM5, PRIMPOL, PRKAA1, PRKAB1, PRKAR1A, PRKAR2A, PRKCB, PRKCD, PRMT1, PRMT5, PRMT6, PROK2, PRPF31, PRPS1, PRSS35, PRUNE2, PSEN1, PSMD11, PSTPIP2, PTAR1, PTBP2, PTBP3, PTEN, PTGER4, PTMA, PTPN12, PTPN4, PTPRJ, PTTG2, PUF60, PUM3, PUS1, PWP2, PWWP2A, PXK, PXN, PXYLP1, PYGL, QPCT, QSOX2, QTMAN, QTRT1, RAB14, RAB18, RAB19, RAB21, RAB22A, RAB27A, RAB32, RAB33B, RAB3D, RAB3GAP2, RAB5B, RAB5IF, RAB7A, RAD21, RAE1, RALB, RALGAPA2, RALGAPB, RAP2C, RASA2, RASSF3, RASSF5, RB1CC1, RBBP9, RBM47, RBMS1, RBMXL1, RBPJ, RC3H1, RCBTB2, RCC1L, RCOR1, RDH14, RECK, RER1, RFLNB, RGL4, RHOF, RHOT2, RIBC1, RIC1, RIOX1, RIPOR2, RLIM, RNASEL, RNF111, RNF126, RNF138, RNF145, RNF146, RNF149, RNF167, RNF169, RNF24, RNFT1, RNLS, ROCK1, ROCK2, ROPN1L, RPH3A, RPL10, RPL10A, RPL13A, RPL15, RPL18, RPL18A, RPL19, RPL29, RPL3, RPL32, RPL35, RPL36, RPL9, RPLP0, RPLP2, RPP25L, RPP30, RPS10, RPS14, RPS15, RPS18, RPS19, RPS2, RPS3, RPS3A, RPS5, RPS6, RPS6KA3, RPS8, RPSA, RPSA2, RRAGD, RRP1, RRP9, RSAD1, RSBN1, RTL6, RTN3, RTN4, RUSF1, RUVBL1, S100A12, S100A8, S100A9, SAMD15, SAMD8, SAMSN1, SAMTOR, SAT1, SBF2, SBNO1, SCAF11, SCAF8, SCN9A, SDCBP, SDHAF1, SEC22B, SEC24D, SELENOW, SELL, SEMA3A, SEMA4C, SEPHS2, SEPTIN8, SERGEF, SERINC3, SERPINA1, SETD1A, SFT2D1, SFXN5, SH2D1A, SH3BP5, SH3KBP1, SH3RF3, SHQ1, SHROOM4, SIGIRR, SIGLEC14, SIGLEC5, SIGLEC6, SIPA1L2, SIRPA, SIRPB1, SIRPD, SIT1, SKAP2, SLA, SLC12A6, SLC15A2, SLC18A2, SLC1A3, SLC22A15, SLC22A17, SLC25A25, SLC25A40, SLC25A44, SLC26A6, SLC26A8, SLC2A14, SLC2A3, SLC30A4, SLC35B3, SLC36A4, SLC37A3, SLC38A2, SLC46A3, SLC49A4, SLC51A, SLC9A8, SLC9D1, SLCO3A1, SLCO4C1, SLMAP, SMAD4, SMARCA2, SMCR8, SMG7, SMIM19, SMIM3, SMPDL3A, SNTA1, SNTB2, SNX1, SNX13, SNX27, SOCS5, SORL1, SOS2, SP1, SP100, SP3, SPIN2B, SPINK8, SPOCK2, SPOPL, SPPL2A, SPRY3, SPTLC1, SQOR, SRA1, SRBD1, SRPK1, SRPK2, SSBP4, SSH1, ST3GAL4, ST3GAL6, ST6GALNAC3, STAG1, STAG2, STAM2, STARD3NL, STAT3, STAT5B, STAU2, STEAP4, STIM1, STK3, STK32C, STK38, STK4, STMN3, STON1, STPG4, STRN, STUB1, STX16, STX3, STX6, STX7, STXBP5, SULT1B1, SUPT20H, SUPT6H, SVIL, SYCP2, SYK, SYNE1, SYNJ1, TANC2, TAOK1, TAOK3, TARS2, TBC1D5, TBL1X, TCTN1, TDP1, TDP2, TDRD9, TEC, TECPR2, TEDC1, TENM1, TET2, TET3, TFAP4, TG, TGFA, TGFBR1, TGFBR2, TGOLN2, THAP7, THOC5, THOP1, TIGIT, TIMP2, TIPE1, TJP3, TLE4, TLK1, TLN1, TLR1, TLR4, TLR5, TLR6, TM6SF1, TM9SF2, TMBIM4, TMED8, TMEM102, TMEM127, TMEM131, TMEM131L, TMEM165, TMEM169, TMEM170B, TMEM185B, TMEM204, TMEM260, TMEM272, TMEM33, TMEM38A, TMIGD3, TMLHE, TMOD3, TNFRSF25, TNKS2, TNPO1, TNPO3, TOMM40, TOPBP1, TOR1AIP2, TP53I11, TP53I13, TP53I3, TP53INP1, TPM3, TPPP, TPST2, TRAP1, TRAPPC6A, TRAPPC8, TREML2, TRIM16, TRIM25, TRIM65, TRIQK, TRMT2A, TRPC4AP, TRPM6, TSHZ3, TSPAN14, TTC16, TTC7B, TTLL1, TTLL3, TUBGCP3, TUBGCP5, TXN, TXNDC5, TYW5, U2AF1, UBA3, UBASH3B, UBE2A, UBE2W, UBE4A, UBLCP1, UBN1, UBQLN2, UBR4, UBR5, UBXN2B, UBXN7, UGCG, UGP2, UNC45B, UPP1, USB1, USP3, USP32, USP34, USP6, USP9X, UTP23, VAPA, VAV3, VCL, VCPIP1, VCPKMT, VDR, VEZF1, VLDLR, VNN1, VOPP1, VPS13B, VPS26C, VPS39, VPS54, VPS8, VTI1A, WASHC2C, WASHC4, WDFY3, WDR18, WDR54, WDR74, WDR81, WNT7A, WRAP53, WSB1, WTAP, XAB2, XCL2, XPO6, XYLT2, YIPF1, YTHDF3, YWHAB, YWHAZ, ZAP70, ZBED11, ZBED8, ZBTB34, ZBTB37, ZC3H11B, ZC3H12D, ZC3H7A, ZC3HAV1, ZC3HC1, ZDHHC13, ZDHHC17, ZEB2, ZFAND5, ZFP30, ZFP69, ZFPM1, ZFYVE16, ZNF106, ZNF121, ZNF148, ZNF222, ZNF230, ZNF254, ZNF281, ZNF292, ZNF3, ZNF30, ZNF319, ZNF32, ZNF329, ZNF354A, ZNF407, ZNF438, ZNF445, ZNF485, ZNF512B, ZNF527, ZNF565, ZNF566, ZNF568, ZNF570, ZNF586, ZNF654, ZNF696, ZNF766, ZNF776, ZNF780A, ZNF783, ZNF785, ZNF81, ZNF852, ZNRF2, ZPR1, ZSCAN2

Column: mmc5.xlsx-SAES-Ensembl_ID
Genes (1370): AARS2, ABCC2, ABCC5, ABHD13, ABHD14A, ABHD14B, ABI1, ABT1, ACAA1, ACAP3, ACER3, ACIN1, ACOX1, ACSL1, ACSL3, ACSL4, ACSS2, ACSS3, ACTB, ACTN1, ACTR3, ADAM10, ADAM17, ADAM19, ADAR, ADCK2, ADD3, ADGRG3, AFTPH, AGAP3, AGFG1, AGFG2, AGO4, AGTPBP1, AIG1, AIM2, AIRIM, AKAP10, AKAP13, AKIRIN2, ALAS1, ALDH1A2, ALKBH2, ALOX5, ALPK1, ALPL, AMN1, ANAPC15, ANKRD22, ANKRD33B, ANKRD44, ANKRD55, ANO10, ANO9, ANOS1, ANPEP, ANXA3, AOAH, AP1G1, AP3B1, AP3B2, AP5B1, APAF1, APBA3, APBB1, APBB1IP, APC, APH1B, APMAP, APRT, AQP3, ARB2A, ARCN1, ARFGAP3, ARFGEF1, ARHGAP15, ARHGAP18, ARHGAP19, ARHGAP26, ARHGEF11, ARID4B, ARL11, ARL6IP6, ARL8A, ARMC6, ARMCX3, ARMH2, ARNT, ARPC1B, ARRDC2, ASAH2, ASB7, ASB8, ASPH, ASTE1, ASXL2, ATAD3C, ATG7, ATG9A, ATP11A, ATP11B, ATP2B4, ATP6V1C1, ATP8B4, ATP9A, ATXN1, ATXN7, AVL9, AZI2, B3GALNT1, B3GNT2, B3GNT5, B4GALT7, B4GAT1, BABAM2, BASP1, BAZ1A, BAZ2B, BCL10, BCL2A1, BCL6, BCL7C, BCL9L, BCLAF3, BEND7, BICD2, BIN1, BIN2, BLTP3B, BMAL1, BMX, BNIP2, BOP1, BRAF, BRF1, BRWD3, BST1, BTK, C12orf57, C1R, C1RL, C2orf69, C8orf88, CA4, CAB39, CACNA1D, CACNA1E, CALD1, CAMKK2, CAP1, CAPN13, CAPNS2, CAPS, CAPS2, CAPZA2, CAPZB, CARD6, CARD8, CARMIL2, CASP4, CBL, CBR3, CC2D2B, CCDC107, CCDC127, CCDC25, CCDC28B, CCDC69, CCDC71L, CCDC85C, CCDC93, CCNJL, CCP110, CCPG1, CD27, CD28, CD320, CD3D, CD55, CD58, CD59, CD79B, CD81, CDA, CDAN1, CDC42EP3, CDC42SE1, CDC73, CDH26, CDHR1, CDIN1, CDK14, CDK19, CDK5RAP2, CDKL5, CDPF1, CEACAM1, CEBPD, CELF1, CELF2, CEMIP2, CEP170, CEP350, CEP97, CERT1, CFAP20, CFAP36, CFAP97, CFLAR, CFP, CGAS, CHCHD6, CHD7, CHD8, CHIC1, CHIC2, CHP1, CHST15, CHSY1, CKAP4, CKLF, CLASP1, CLEC4D, CLEC4E, CLEC5A, CLIP1, CLK4, CLNS1A, CLTC, CLYBL, CMTM1, CMTM4, CNEP1R1, CNIH4, CNOT1, CNOT6, CNOT8, CNPY4, COP1, COPA, CPD, CPEB3, CPEB4, CPM, CPNE1, CR1, CREB5, CRISPLD2, CROT, CRY2, CRYBG1, CSGALNACT2, CSNK1A1, CST7, CTAGE8, CTBP2, CTBS, CTNNB1, CTNNBIP1, CTSA, CTSK, CTSW, CUL3, CUL4B, CUTA, CUTC, CUX1, CXCL8, CYB561, CYB5R1, CYB5R4, CYBC1, CYP4F12, CYP4F3, CYSTM1, D2HGDH, DACH1, DAPK2, DAZAP1, DCAF15, DCAF17, DCAF4L1, DCP2, DCTD, DCTN2, DCUN1D3, DDHD2, DDIAS, DDX17, DDX28, DDX50, DDX51, DDX59, DDX60L, DEDD, DEGS1, DENND5A, DGCR6, DGCR6L, DHRS12, DHRS13, DHRS3, DHRS7B, DIP2B, DLD, DLG5, DMAC1, DNAAF11, DNAJA3, DNAJC13, DNMT1, DOCK11, DOCK2, DOCK4, DOCK8, DPH2, DPP7, DPP8, DPY19L3, DPYD, DR1, DRC8, DSC3, DSE, DUS1L, DUS3L, DUX4, DYNC1LI2, DYNLT1, DYRK1A, DYSF, E2F3, E4F1, EARS2, EBLN2, EBPL, EDEM1, EDEM3, EEF1D, EEF2, EFCAB12, EFR3A, EID2B, EIF3G, EIF4E3, EIF4G2, EIF4G3, ELP3, EMB, EMG1, ENHO, ENOPH1, ENTPD1, ENTPD4, ENTR1, EPAS1, EPG5, ERGIC2, ERI1, ERMARD, ERP44, ESYT2, ETFB, ETV6, EXD3, EXOC6, EXOSC10, EXOSC5, F5, F8, F8A1, F8A2, F8A3, FAF1, FAM151B, FAM162A, FAM168A, FAM209B, FAM217B, FAM53C, FAR1, FASTKD5, FAU, FBL, FBXL13, FBXL20, FBXL5, FBXO11, FBXO21, FBXO38, FBXW2, FBXW4, FCAR, FCGR2A, FEM1C, FEZ2, FGD4, FGF13, FHIP1B, FHIP2A, FKBP1A, FKBP5, FLI1, FLOT1, FLOT2, FLYWCH1, FNDC3A, FNDC3B, FOSL2, FOXC1, FOXN2, FPGS, FRMD4B, FTH1, FTSJ1, FYB1, G0S2, GAB2, GABRR2, GADD45A, GADD45GIP1, GALNT11, GALNT14, GALNT3, GALNT7, GAMT, GAPT, GATM, GBA1, GCA, GCLM, GCNA, GCSAM, GDPD3, GEMIN2, GGNBP2, GIPC1, GIT2, GJB6, GK, GK3, GLCCI1, GLDC, GLT1D1, GMFB, GNA13, GNAQ, GNG2, GNG5, GNL1, GPAM, GPAT3, GPAT4, GPATCH11, GPR107, GPR141, GPR160, GPR162, GPR18, GPSM3, GRAP, GRB10, GRWD1, GSK3B, GSPT2, GSTM3, GTF2I, GYG1, GZMM, H1-2, H1-3, H1-4, H4C16, H4C5, H4C6, HACL1, HACL2, HAPSTR1, HARS2, HAUS1, HAUS5, HAUS6, HDAC2, HDAC4, HEBP2, HERC4, HIF1A, HIF1AN, HINT1, HIPK2, HIPK3, HK2, HMGB2, HNRNPA2B1, HNRNPU, HORMAD1, HP, HPGD, HPR, HPSE, HRH2, HSD17B13, HSD17B4, HSPA9, HYCC2, ICAM2, ICOS, IDI1, IFI16, IFT20, IGF1R, IGSF8, IL17RA, IL18R1, IL18RAP, IL1R1, IL23A, IL27RA, IL33R, ILF3, ILK, IMP3, ING5, INO80D, INPP1, INPP5A, INSC, INSIG2, INTS6, INTS8, IRAK3, IRAK4, IRF2, IRF3, ITFG1, ITGA1, ITGAM, ITGAX, ITGB7, ITPR2, ITSN2, IVNS1ABP, JAG1, JAK2, JAK3, JAML, JCHAIN, JMJD6, JMJD8, KAT6A, KAZN, KBTBD2, KCNE1, KCNJ15, KCNMB3, KCTD21, KDM1A, KDM1B, KDM2A, KDM2B, KDM3B, KDM5A, KDM5B, KDM6A, KDM8, KIAA0040, KIAA0232, KIAA0825, KIDINS220, KIF13A, KIF1B, KIF3A, KIF3C, KLF5, KLF7, KLHL17, KLHL2, KLHL25, KLHL6, KLRB1, KMT2C, KMT5B, KPNA1, KPNA2, KPNB1, KRCC1, KREMEN1, KRI1, LAS1L, LASP1, LATS2, LCK, LDLR, LENG1, LGALS8, LIMK2, LIN52, LIN7A, LLGL2, LMBR1, LMF2, LMNB1, LMNB2, LMO4, LMTK2, LOC102723475, LOC102724594, LOC107983987, LONP1, LONRF3, LOXHD1, LPCAT2, LPCAT3, LPGAT1, LRIG1, LRP10, LRP5, LRRFIP2, LRRK2, LRRN1, LSMEM1, LTB4R, LYPLA1, LYST, MAB21L3, MACF1, MAFG, MAGEH1, MALT1, MAN1B1, MAN2C1, MANBA, MANEAL, MANSC1, MAOB, MAP2K6, MAP3K2, MAP3K20, MAP3K5, MAP4K4, MAPK13, MAPK14, MARCHF5, MARCHF7, MARCKS, MARK2, MARS1, MAST4, MATK, MBOAT1, MCEMP1, MCMBP, MCRIP2, MCTP1, MCTP2, MCU, MCUB, MED13L, MED23, MEF2A, MEGF8, MEGF9, METTL15, METTL26, METTL2A, METTL5, METTL9, MFAP3, MFF, MFSD1, MGAM, MGAM2, MIA2, MICALL1, MICU1, MILR1, MINDY2, MKNK1, MLKL, MMP9, MOB1A, MOB3C, MORF4L1, MOSPD2, MRPL2, MRPL39, MRPL42, MRPL43, MRPL55, MRPL57, MRPL9, MRPS26, MS4A6A, MS4A6E, MSL1, MSL2, MSL3, MSN, MSRA, MSRB3, MTF1, MTM1, MTMR10, MTMR3, MTMR4, MTRES1, MTRF1L, MTRFR, MXD1, MXD3, MYBBP1A, MYD88, MYL12A, MYO10, MYO5A, MZT2A, NAB2, NABP1, NAE1, NAIP, NAMPT, NBPF9, NCAPH2, NCKAP1L, NCOA2, NCOA3, NCOA6, NCOR1, NCSTN, NDRG2, NDUFAF7, NDUFB7, NDUFV1, NECAB1, NECTIN3, NEDD4, NEURL4, NF1, NFE2L2, NFIL3, NFKB1, NFKBIZ, NFYA, NGLY1, NIBAN1, NIN, NIPBL, NIT1, NLRC3, NLRC4, NME3, NME8, NOS3, NOTCH2, NOXA1, NPEPPS, NPL, NQO2, NR2C2, NR2E1, NR3C1, NR6A1, NRBF2, NRDC, NSD1, NSFL1C, NSUN7, NT5C2, NTNG2, NUBP2, NUDCD3, NUFIP2, NUMB, NUP54, NUP58, NUP88, NXF1, NXPE3, OMG, ORAI1, ORC5, OS9, OSBPL1A, OSBPL8, OSBPL9, OSTF1, OTUD1, OTUD7B, OXLD1, P2RY10, P2RY13, P3H4, PADI2, PADI4, PAFAH1B3, PAG1, PAK1, PAPOLA, PAPSS1, PAQR5, PARD6A, PARP4, PASK, PBX4, PBXIP1, PCMT1, PCNX1, PDCD11, PDCD6IP, PDE1B, PDK1, PDK3, PDZD4, PECR, PEX10, PEX2, PFKFB2, PFKFB3, PFKL, PGAP3, PGD, PGM1, PGM2, PGS1, PHAF1, PHF12, PHF20L1, PHF21A, PHIP, PHKA2, PHKB, PHLDB3, PHRF1, PHTF1, PIAS1, PIGU, PIK3CA, PIK3CB, PIK3CG, PIKFYVE, PIP4P2, PIP5K1A, PITPNM1, PJA2, PKIB, PKM, PKP2, PLAU, PLB1, PLCD1, PLCG2, PLCH2, PLEK, PLEKHA5, PLEKHM3, PLP2, PLSCR1, PLXNC1, PMPCA, PNKD, PNPLA1, POLH, POLR3E, POMGNT1, POMT1, POU5F2, PPFIA1, PPID, PPM1B, PPM1D, PPM1M, PPP1R10, PPP1R12A, PPP1R21, PPP1R3B, PPP1R3D, PPP3CA, PPP4R1, PPP4R2, PPP5C, PPP6C, PRCP, PRDM10, PRDM5, PRIMPOL, PRKAA1, PRKAB1, PRKAR1A, PRKAR2A, PRKCB, PRKCD, PRMT1, PRMT5, PRMT6, PROK2, PRPF31, PRPS1, PRSS35, PRUNE2, PSEN1, PSMD11, PSTPIP2, PTAR1, PTBP2, PTBP3, PTEN, PTGER4, PTMA, PTPN12, PTPN4, PTPRJ, PTTG2, PUF60, PUM3, PUS1, PWP2, PWWP2A, PXK, PXN, PXYLP1, PYGL, QPCT, QSOX2, QTMAN, QTRT1, RAB14, RAB18, RAB19, RAB21, RAB22A, RAB27A, RAB32, RAB33B, RAB3D, RAB3GAP2, RAB5B, RAB5IF, RAB7A, RAD21, RAE1, RALB, RALGAPA2, RALGAPB, RAP2C, RASA2, RASSF3, RASSF5, RB1CC1, RBBP9, RBM47, RBMS1, RBMXL1, RBPJ, RC3H1, RCBTB2, RCC1L, RCOR1, RDH14, RECK, RER1, RFLNB, RGL4, RHOF, RHOT2, RIBC1, RIC1, RIOX1, RIPOR2, RLIM, RNASEL, RNF111, RNF126, RNF138, RNF145, RNF146, RNF149, RNF167, RNF169, RNF24, RNFT1, RNLS, ROCK1, ROCK2, ROPN1L, RPH3A, RPL10, RPL10A, RPL13A, RPL15, RPL18, RPL18A, RPL19, RPL29, RPL3, RPL32, RPL35, RPL36, RPL9, RPLP0, RPLP2, RPP25L, RPP30, RPS10, RPS14, RPS15, RPS18, RPS19, RPS2, RPS3, RPS3A, RPS5, RPS6, RPS6KA3, RPS8, RPSA, RPSA2, RRAGD, RRP1, RRP9, RSAD1, RSBN1, RTL6, RTN3, RTN4, RUSF1, RUVBL1, S100A12, S100A8, S100A9, SAMD15, SAMD8, SAMSN1, SAMTOR, SAT1, SBF2, SBNO1, SCAF11, SCAF8, SCN9A, SDCBP, SDHAF1, SEC22B, SEC24D, SELENOW, SELL, SEMA3A, SEMA4C, SEPHS2, SEPTIN8, SERGEF, SERINC3, SERPINA1, SETD1A, SFT2D1, SFXN5, SH2D1A, SH3BP5, SH3KBP1, SH3RF3, SHQ1, SHROOM4, SIGIRR, SIGLEC14, SIGLEC5, SIGLEC6, SIPA1L2, SIRPA, SIRPB1, SIRPD, SIT1, SKAP2, SLA, SLC12A6, SLC15A2, SLC18A2, SLC1A3, SLC22A15, SLC22A17, SLC25A25, SLC25A40, SLC25A44, SLC26A6, SLC26A8, SLC2A14, SLC2A3, SLC30A4, SLC35B3, SLC36A4, SLC37A3, SLC38A2, SLC46A3, SLC49A4, SLC51A, SLC9A8, SLC9D1, SLCO3A1, SLCO4C1, SLMAP, SMAD4, SMARCA2, SMCR8, SMG7, SMIM19, SMIM3, SMPDL3A, SNTA1, SNTB2, SNX1, SNX13, SNX27, SOCS5, SORL1, SOS2, SP1, SP100, SP3, SPIN2B, SPINK8, SPOCK2, SPOPL, SPPL2A, SPRY3, SPTLC1, SQOR, SRA1, SRBD1, SRPK1, SRPK2, SSBP4, SSH1, ST3GAL4, ST3GAL6, ST6GALNAC3, STAG1, STAG2, STAM2, STARD3NL, STAT3, STAT5B, STAU2, STEAP4, STIM1, STK3, STK32C, STK38, STK4, STMN3, STON1, STPG4, STRN, STUB1, STX16, STX3, STX6, STX7, STXBP5, SULT1B1, SUPT20H, SUPT6H, SVIL, SYCP2, SYK, SYNE1, SYNJ1, TANC2, TAOK1, TAOK3, TARS2, TBC1D5, TBL1X, TCTN1, TDP1, TDP2, TDRD9, TEC, TECPR2, TEDC1, TENM1, TET2, TET3, TFAP4, TG, TGFA, TGFBR1, TGFBR2, TGOLN2, THAP7, THOC5, THOP1, TIGIT, TIMP2, TIPE1, TJP3, TLE4, TLK1, TLN1, TLR1, TLR4, TLR5, TLR6, TM6SF1, TM9SF2, TMBIM4, TMED8, TMEM102, TMEM127, TMEM131, TMEM131L, TMEM165, TMEM169, TMEM170B, TMEM185B, TMEM204, TMEM260, TMEM272, TMEM33, TMEM38A, TMIGD3, TMLHE, TMOD3, TNFRSF25, TNKS2, TNPO1, TNPO3, TOMM40, TOPBP1, TOR1AIP2, TP53I11, TP53I13, TP53I3, TP53INP1, TPM3, TPPP, TPST2, TRAP1, TRAPPC6A, TRAPPC8, TREML2, TRIM16, TRIM25, TRIM65, TRIQK, TRMT2A, TRPC4AP, TRPM6, TSHZ3, TSPAN14, TTC16, TTC7B, TTLL1, TTLL3, TUBGCP3, TUBGCP5, TXN, TXNDC5, TYW5, U2AF1, UBA3, UBASH3B, UBE2A, UBE2W, UBE4A, UBLCP1, UBN1, UBQLN2, UBR4, UBR5, UBXN2B, UBXN7, UGCG, UGP2, UNC45B, UPP1, USB1, USP3, USP32, USP34, USP6, USP9X, UTP23, VAPA, VAV3, VCL, VCPIP1, VCPKMT, VDR, VEZF1, VLDLR, VNN1, VOPP1, VPS13B, VPS26C, VPS39, VPS54, VPS8, VTI1A, WASHC2C, WASHC4, WDFY3, WDR18, WDR54, WDR74, WDR81, WNT7A, WRAP53, WSB1, WTAP, XAB2, XCL2, XPO6, XYLT2, YIPF1, YTHDF3, YWHAB, YWHAZ, ZAP70, ZBED11, ZBED8, ZBTB34, ZBTB37, ZC3H11B, ZC3H12D, ZC3H7A, ZC3HAV1, ZC3HC1, ZDHHC13, ZDHHC17, ZEB2, ZFAND5, ZFP30, ZFP69, ZFPM1, ZFYVE16, ZNF106, ZNF121, ZNF148, ZNF222, ZNF230, ZNF254, ZNF281, ZNF292, ZNF3, ZNF30, ZNF319, ZNF32, ZNF329, ZNF354A, ZNF407, ZNF438, ZNF445, ZNF485, ZNF512B, ZNF527, ZNF565, ZNF566, ZNF568, ZNF570, ZNF586, ZNF654, ZNF696, ZNF766, ZNF776, ZNF780A, ZNF783, ZNF785, ZNF81, ZNF852, ZNRF2, ZPR1, ZSCAN2

Column: mmc5.xlsx-UCEIS-geneSymbol; mmc5.xlsx-UCEIS-Ensembl_ID
Genes (192): ABHD14A, ACBD4, ACER3, ACSL3, ALS2CL, ANKRD33B, ANKUB1, ANO8, ANO9, ANOS1, ANXA3, AP1G1, ARCN1, ASB7, ASXL2, ATP2B4, ATP7B, ATRNL1, BBLN, BRD9, BTBD3, C2orf69, CCDC107, CCDC71L, CCNL2, CD33, CD44, CDC73, CDK10, CDPF1, CGAS, CHCHD6, CHP1, CIAO3, CLEC4D, CLIP1, CLTC, CLYBL, CMSS1, CNIH4, CNOT6, COL5A3, COX19, CPEB4, CST7, CTNNBIP1, CUX1, DCTD, DCUN1D3, DDX31, DHRS13, DMAC1, DOK4, DRC8, EBPL, EFHC1, EID2B, EIF4G2, ENTPD7, EXD3, EXOSC10, F5, FAM110B, FAM43A, FBXO11, FOSL2, FRMD4B, GALNT14, GBA1, GCLM, GCSAM, GNL1, GPR141, GYG1, HAUS5, HDAC2, IL18R1, IL18RAP, ING5, INO80D, INPP1, INTS6, KLC2, KREMEN1, LGALS8, LMNB1, LMO4, LPCAT3, LRIG1, LRP10, LYPLA1, MAFG, MAP4K2, MAPK14, MAST4, MCEMP1, MCTP2, MEN1, MGAM, MINDY2, MMGT1, MOK, MRPL2, NAIP, NCKIPSD, NCSTN, NDRG2, NFKB1, NME8, NOXA1, NQO2, NR2E1, OSGEP, OTUD7B, PBXIP1, PCBP2, PGAP3, PHKB, PHLDB3, PIK3CB, PLPP6, PMPCA, POMP, POMT1, PPID, PRIMPOL, PTGER4, PXK, RAB22A, RASA2, RB1, RBMXL1, RNF24, RNLS, ROCK1, SBNO1, SDR39U1, SEC24A, SFI1, SH3BP5, SIT1, SLC1A4, SLC30A1, SLC46A3, SMG7, SMIM19, SMPDL3A, SPHK2, SPINK8, ST3GAL4, STEAP4, STK38, STRN, SV2A, TAMALIN, TARS2, TBC1D5, TBL1XR1, TEX261, TFAP4, TGFA, TJAP1, TLR5, TMEM120B, TMEM131, TRIM16, TRMU, TSPYL2, TTLL1, TUBGCP5, UGCG, UQCC5, USP34, USP51, USP9X, WDR73, WDR74, WDR90, YWHAB, YWHAG, ZBED8, ZC3H7A, ZDHHC20, ZNF274, ZNF3, ZNF319, ZNF366, ZNF485, ZNF500, ZNF512B, ZNF586, ZNF773

Column: mmc5.xlsx-rescaledIBDscore_SES-CD_SAES-geneSymbol; mmc5.xlsx-rescaledIBDscore_SES-CD_SAES-Ensembl_ID
Genes (329): ACER3, ACTB, ACVR1B, ADAM10, AGFG1, AIRIM, AKAP13, ALAS1, ALOX5, ALPL, ANKRD22, ANKRD33B, ANKRD46, ANPEP, ANXA3, APLP2, APMAP, ARHGAP29, ARHGEF11, ATG16L1, ATP11A, ATP5MJ, ATP6V1B2, ATP8B4, B4GALT1, BRI3, BST1, BTBD3, C1RL, CAMKK2, CAP1, CAPS2, CARD6, CBL, CD33, CD79B, CDC42EP3, CEACAM1, CFAP36, CHD6, CHIC1, CHP1, CLEC4D, CLEC4E, CLNS1A, CLTC, CNIH4, COPA, COX15, CPEB3, CPM, CR1, CRYBG1, CSTA, CTSA, CUX1, DCAF16, DCAF17, DCTN2, DDHD2, DDIAS, DEGS1, DHRSX, DNASE1L3, DNMT1, DORIP1, DPYD, DYNLT1, DYRK2, DYSF, E2F3, EDEM2, EFR3A, ELMO2, EPG5, ETAA1, ETV6, F5, FAM110B, FAM168A, FAR1, FCAR, FCER1G, FHIP1B, FKBP5, FLI1, FLOT1, FLOT2, FNDC3B, GABRR2, GATM, GBA1, GCFC2, GCNT1, GLRX, GNPDA2, GNS, GPATCH1, GPR141, GPSM3, GRB10, GSPT2, GYG1, GZMK, HAUS6, HDAC4, HECTD2, HGF, HIPK2, HK2, HK3, HMGB2, HP, HPR, HPSE, HRH2, HTATIP2, IFI16, IFNAR1, IL17RA, IL18R1, IL18RAP, ILK, INSC, IRAK3, ITGA1, ITGAM, ITPRID2, JAG1, JAK2, JAK3, KCNE1, KCNJ15, KCTD21, KDM1A, KDM1B, KIAA0040, KIF22, KIF3A, KLF5, KLHL2, KLRB1, KREMEN1, LASP1, LIMK2, LMNB1, LMTK2, LOC102723475, LPCAT2, LRRC4, LRRN1, LTB4R, LYRM9, MAB21L3, MACROH2A1, MAP2K6, MAPK14, MARCKS, MCEMP1, MCF2L, MCMBP, MCTP1, MEGF9, METTL5, MILR1, MIS12, MMP9, MOB1A, MORC4, MRPL42, MSN, MSRB3, MTARC1, MTF1, MTR, MYD88, NAB2, NAE1, NCKAP1L, NCSTN, NDUFAF1, NETO2, NLRC4, NOC3L, NOM1, NOTCH2, NTNG2, NUP88, NVL, ORC5, P2RY10, PADI4, PAPSS1, PARP4, PFKFB2, PFKFB4, PFN1, PGD, PGS1, PHKA2, PIP5K1A, PKM, PLBD1, POLR3E, PRCP, PRDM10, PRIMPOL, PRKACA, PRKCD, PRR13, PRUNE2, PSTPIP2, PTPN4, PTPRJ, PUM3, PYGL, QPCT, QSOX2, RAB14, RAB19, RAB27A, RAB32, RAB3D, RAE1, RCBTB2, RCOR1, REEP5, RGL4, RMP64, RNASE2, RNF135, RNF217, RPH3A, RRAGD, RSAD1, RTN3, RTN4, S100A12, S100A6, S100A8, S100A9, SAMSN1, SAP30, SDF2, SEC24D, SEPHS2, SERPINA1, SH2D1A, SH3PXD2B, SIGLEC14, SIGLEC5, SIPA1L2, SIRPA, SIRPD, SKAP2, SLC1A3, SLC22A4, SLC26A8, SLC40A1, SLC44A1, SLCO4C1, SMARCD3, SMIM19, SNTB2, SNX20, SORT1, SPAG16, SPIN2B, SPTLC2, SQOR, SRA1, SSH1, STAT3, STYXL1, SULT1B1, SYK, TBC1D8, TCTN1, TET3, TGOLN2, THNSL1, TIMP1, TIMP2, TLN1, TLR5, TM9SF2, TMEM117, TMEM127, TMEM169, TMEM185B, TMEM33, TMIGD3, TMTC3, TNPO3, TOGARAM1, TOR1A, TRIM25, TSHZ3, TSPAN14, TUBA4A, TUBGCP5, TXN, UBE2J1, UBQLN2, UPP1, USP44, VDR, VNN1, VOPP1, YWHAB, ZDHHC5, ZFAND1, ZFP37, ZNF106, ZNF121, ZNF251, ZNF319, ZNF366, ZNF461, ZNF516, ZNF525, ZNF527, ZNF549, ZNF566, ZNF568, ZNF582, ZNF649, ZNF829, ZSCAN12

Column: mmc5.xlsx-rescaledIBDscore_SES-CD_UCEIS-geneSymbol; mmc5.xlsx-rescaledIBDscore_SES-CD_UCEIS-Ensembl_ID
Genes (88): ANKRD33B, ANPEP, ANXA3, ARHGEF11, ATG16L1, ATP5MJ, BST1, BTBD3, CARD6, CBL, CD33, CHP1, CLEC4D, CLTC, CNIH4, CPEB3, CUX1, DCTN2, DDHD2, DDIAS, DYSF, EFHC1, F5, FAM110B, FAM168A, FCAR, FCER1G, FNDC3B, GBA1, GPR141, GYG1, HPR, IL17RA, IL18R1, ILK, ITGA1, ITGAM, KCTD21, KREMEN1, LMNB1, MAPK14, MCEMP1, MEGF9, MIS12, MRPL42, MSRB3, NAB2, NAE1, NCSTN, PAPSS1, PKM, POMP, PRIMPOL, PRR13, RAB14, RAB19, RAB27A, RAE1, RCOR1, RPH3A, RTN3, RTN4, S100A12, S100A6, SDR39U1, SIGLEC14, SIGLEC5, SLC1A3, SLC26A8, SLC44A1, SLC9B2, SMIM19, SPAG16, STYXL1, TCTN1, TIMP2, TLR5, TM9SF2, TSHZ3, TUBGCP5, UBQLN2, VDR, VOPP1, YWHAB, ZNF319, ZNF366, ZNF582, ZNF649
